Gene lists read by software from the paper's tables and supplementary files (Rummagene). Names were converted to human gene symbols, whatever the organism studied; row order is not kept.

Genes (6): KRT1, KRT19, KRT20, KRT23, KRT24, KRT4
Column: media-1.xlsx-Table01_SyntheticUbPeptides-Peptide_GG_Site

Paper: PMC11195131
